Source: Rummagene, which extracts columns of genes from supplementary tables. Genes are given as human symbols even where the study used another organism, and not in the table's order.

Genes (17): ABCG5, ALDOB, CFTR, CYP27A1, BAAT, ABCC2, CYP7B1, AKR1D1, AMACR, CC2D2A, CYP7A1, ABCB4, ABCB11, DCDC2, ATP8B1, ABCG8, CLDN1
Column: pone.0288907.s006.docx-0-Gene
Caption: genes expressed in extrahepatic epithelial tissues such as those accessible by nasopharyngeal swab (see **S5 Table**)  Nasopharyngeal swab expression of cholestasis and ciliopathy genes.(DOCX)  Click here for additional data file

Genes (17): DHCR7, JAG1, HNF1B, NPC1, DGUOK, INVS, MPV17, FAH, NOTCH2, HSD3B7, NPHP1, NPC2, EHHADH, MKS1, GPBAR1, HSD17B4, LIPA
Column: pone.0288907.s006.docx-0-Gene_1

Genes (15): POLG, SMPD1, TRMU, SLC10A1, SLC25A13, TMEM216, SERPINA1, VIPAS39, SLC27A5, PKHD1, SLC10A2, VPS33B, SCP2, UGT1A1, TJP2
Column: pone.0288907.s006.docx-0-Gene_3

Genes (31): CRELD1, CLRN1, PCARE, B9D1, BBS9, CDH23, ARL6, BBS4, AHI1, CCDC28B, CCDC40, ATXN10, BBS1, BBS2, ARL13B, CRB1, BBS7, CEP290, BBS5, CCDC39, BBS10, CEP164, ACVR2B, CEP41, CRX, CPLANE1, CFTR, B9D2, AIPL1, CC2D2A, BBS12
Column: pone.0288907.s006.docx-1-Gene

Genes (31): DNAAF1, IMPDH1, IFT43, DNAL1, ADGRV1, HYLS1, FOXH1, DNAAF2, IFT80, DNAAF3, EVC2, LRAT, DYNC2H1, WHRN, INVS, DNAI1, GDF1, GLIS2, DNAI2, EVC, DNAH5, DNAH11, KIF7, IQCB1, LCA5, MKS1, GUCY2D, LEFTY2, MYO7A, MKKS, KCNJ13
Column: pone.0288907.s006.docx-1-Gene_1

Genes (25): SCNN1B, RPGR, NPHP1, SDCCAG8, OFD1, RD3, RSPH9, PCDH15, SCNN1A, RSPH4A, NEK8, SCNN1G, RPGRIP1, NPHP4, NKX2-5, PKD2, NPHP3, NODAL, RDH12, RPE65, SPATA7, RPGRIP1L, NME8, PKHD1, NEK1
Column: pone.0288907.s006.docx-1-Gene_2

Genes (30): VHL, TTC21B, TMEM67, UMOD, WDR35, TTC8, WDR19, XPNPEP3, USH1C, SCNN1A, TCTN2, TSC1, TCTN1, TSC2, TMEM216, ZNF423, TMEM138, TRIM32, SPATA7, TULP1, WDPCP, SCNN1G, USH2A, ZIC3, TMEM231, USH1G, TOPORS, TMEM237, SDCCAG8, SCNN1B
Column: pone.0288907.s006.docx-1-Gene_3

Paper: PMC10358992
